Paper: PMC7943395
Source: Rummagene, which extracts columns of genes from supplementary tables. Genes are given as human symbols even where the study used another organism, and not in the table's order.

Column: main.pdf-4-Medical
Genes (11): ATP5PF F10 F11 F12 F2 F3 F5 F7 F8 F9 MAMLD1
